Paper: PMC12751437
Source: Rummagene, which extracts columns of genes from supplementary tables. Genes are given as human symbols even where the study used another organism, and not in the table's order.

Column: 13023_2025_Article_4097.nxml-Table_1-Gene_Protein
Genes (14): ANXA11, ESYT2, PPARG, PLCL1, IL23R, MACROD1, PUS10, FAM117B, CD19, ACOXL, HOMER2, RNF215, MAT1A, CCL24

Column: 13023_2025_Article_4097.nxml-Table_2-Nearest_Gene
Genes (64): MLN, FAM117B, ZNF322, IP6K3, CUX2, BMPR2, TRIM27, MAT1A, ZKSCAN4, BAK1, BTN2A2, PUS10, C1orf141, ZSCAN23, TSPAN14, ATXN2, H2BC13, H2AC16, POM121L2, ESYT2, SYNGAP1, ZBTB9, SLC35D1, SLC39A7, MOB4, ITPR3, H1-5, ZSCAN12, CCDC88B, RFTN2, IL23R, OR2B8, PLCL1, ZKSCAN8, CD19, TBC1D10A, RNF215, SF3B1, PPP1R14B, HOMER2, NKAPL, FKBP2, H2AC12, PGBD1, H3C12, ACOXL, ZSCAN31, ABT1, ANXA11, PLAC9, UQCC2, UBASH3A, PRSS16, OR2B2, HSPD1, CCL24, RPS6KA4, PACSIN1, GPR137, TYK2, PPARG, H3C11, BTN2A1, H4C13
